Paper: PMC5498055
Gene lists read by software from the paper's tables and supplementary files (Rummagene). Names were converted to human gene symbols, whatever the organism studied; row order is not kept.

Column: pone.0180323.s002.docx-0-Real-Time_PCR
Caption: reference (housekeeping) genes according to a previously described procedure [32, 33]. Specific primer sequences (**S1 Table**)  Characteristics of primers used for real time PCR to validate RNA-Seq transcriptome sequencing.(DOCX)  Click here for additional data file
Genes (7): PRKG1, DSG2, ACTB, AGT, BMX, SMARCA2, GAPDH
